Paper: PMC11019286
Source: Rummagene, which extracts columns of genes from supplementary tables. Genes are given as human symbols even where the study used another organism, and not in the table's order.

Column: mmc1.pdf-1-Oligonucleotides
Genes (17): AIF1, CCL2, CCL3, CCL5, CCR5, CD4, CXCL10, GAPDH, IDO1, IFI27, IFI44, IFITM3, IL6, ISG15, MX1, P2RY12, RSAD2
